Paper: PMC7855622
Gene lists read by software from the paper's tables and supplementary files (Rummagene). Names were converted to human gene symbols, whatever the organism studied; row order is not kept.

Column: v1.xml-Table_1-Unnamed_0
Genes (23): ALDOA ARF5 DDX39B DHX9 EEF1A1 EEF1A2 GANAB HNRNPA2B1 HNRNPC HNRNPM HNRNPU HSP90AA1 HSP90AB1 MACROH2A2 NONO PPIA PRDX1 SNRPD1 SRSF7 TAGLN TUBB XRCC5 XRCC6
